Paper: PMC7379903
Source: Rummagene, which extracts columns of genes from supplementary tables. Genes are given as human symbols even where the study used another organism, and not in the table's order.

Column: fgene-11-00775.nxml--Gene_Symbol
Caption: **Table 4**  DNA repair genes differentially regulated by TPT 24 h treatment in MCF-7 tumor cellsOGG1BTG2BLMERCC5EYA2FANCAFANCCFANCD2FANCIMNAT1NSMCE1MGMTBOD1LCHEK1CHAF1ACHAF1BDDB2EXO1FZR1FEN1FOXM1GADD4AMSH3OBFC2ANUDT1
Genes (24): BLM, BOD1L1, BTG2, CHAF1A, CHAF1B, CHEK1, DDB2, ERCC5, EXO1, EYA2, FANCA, FANCC, FANCD2, FANCI, FEN1, FOXM1, FZR1, MGMT, MNAT1, MSH3, NABP1, NSMCE1, NUDT1, OGG1

Column: Table_2.XLSX-Cat_genes_to_9_patterns_patt_ex-GeneSymbol
Caption: co-expressed in nine patterns across the 1 and 24 h treatments (Figure 3 and **Supplementary Table 2**)  Excel spreadsheet containing the TPT 24 h treatment EPIG down-regulation genes categorized to pattern #9  Click here for additional data file
Genes (467): ABCC3, ABLIM1, ACBD6, ADAMTS19, ADCY1, ADGRV1, ADPRM, ADSL, AFG1L, AKAP13, ALPK1, ANAPC15, ANK1, ANTXR1, APOBEC3D, APP, ARB2A, ARHGAP10, ARHGAP22, ARL2BP, ARL8A, ARNT2, ARVCF, ATF6, ATG10, ATP6V0A4, ATP8B1, AUNIP, AVEN, AXL, BABAM2, BBS1, BBS9, BCKDHB, BCL2, BEND3, BIRC5, BLCAP, BLOC1S1, BORCS6, BRAF, BRD1, BRD2, BTBD9, BTG1, BUB1, BUD13, C1QTNF12, C1orf50, C1orf54, C2, CABYR, CAMK1D, CAPRIN2, CAPZB, CARD14, CBX5, CCNB2, CCNY, CD163L1, CDC25A, CDC45, CDCA3, CDCA7, CDCA7L, CDH16, CEACAM1, CEMIP, CENPH, CENPP, CES2, CHD1L, CHMP1B, CHN1, CHPT1, CIT, CLASP1, CLDN3, CLYBL, CMSS1, CMTM4, COA1, COCH, COMMD10, COP1, CPSF4, CRACD, CRADD, CSRNP2, CTNNA1, CTSL, CXCL12, CYB5A, CYB5R1, CYFIP1, CYP2S1, DACH1, DAZAP1, DCAF6, DENND1A, DHFR, DHRSX, DIAPH3, DNAJB2, DNAJC15, DNASE1L2, DOCK1, DOCK8, DORIP1, DPYSL4, DTNA, DTNB, DTNBP1, DUSP1, DUSP14, DUSP18, DUT, E2F1, ECM1, EFNA5, EFNB1, EHMT1, EI24, EIF4G3, ELL2, ELOA, ELP4, EMC7, EML1, ENOX2, EOMES, EPAS1, EPC1, EPS8L2, ERC1, ERO1B, ETS2, EXOC4, EXT1, FAM120A, FAM168A, FANCC, FANCI, FAR2, FARS2, FARSB, FAS, FBP1, FBXO17, FBXO36, FDXR, FEM1B, FGF18, FOCAD, FOXN3, FUCA2, FUT1, FXYD3, GABPB2, GADD45A, GALK2, GALNT18, GALNT2, GBX2, GDF15, GFRA1, GINS2, GLS2, GM2A, GMPS, GNB1, GSK3B, GSR, H1-5, H4C3, HARS2, HAS3, HASPIN, HERC1, HERC6, HES6, HEXIM1, HMBS, HMGB3, HMGN2, HNRNPA1, HPDL, HSD17B7, IAH1, ICA1, INPP1, INTS4, INTS9, INVS, IPPK, ITGA3, ITPKC, JAG1, KALRN, KANSL1, KDF1, KHK, KIAA0513, KIF13B, KIF4A, KLHL11, KLHL18, LAGE3, LAMC2, LAMP3, LIMK2, LMBR1, LMNB1, LNPEP, LONP2, LOXL3, LRIG1, LRP1, LRRC20, LSM6, LTBP1, LYRM4, MAFG, MAOB, MAP2K6, MAPK1, MAPKBP1, MAPT, MATN1, MBOAT1, MBOAT2, MCM3, MCM5, MELK, MFGE8, MFN2, MGME1, MLLT10, MRPS27, MRPS34, MSL2, MTA3, MTHFD1, MTHFD1L, MYO15B, MYO19, MYO1D, MYO5B, NARS2, NASP, NAT10, NCKAP5, NDUFAF1, NEDD4L, NEU1, NFIB, NGFR, NINJ1, NMB, NOTCH1, NR4A2, NR4A3, NREP, NSD2, NSMCE3, NXT1, OCIAD2, OGG1, OLFM1, ORMDL2, OSBPL10, PACSIN2, PALM2AKAP2, PAPLN, PARD3, PBX1, PCBP2, PCBP4, PCCA, PCLAF, PCSK6, PDK3, PFAS, PGCKA1, PGR, PHB2, PHF19, PHF21A, PIDD1, PITPNC1, PKP4, PLK1, PMAIP1, PNRC1, POLA1, PORCN, PPM1H, PRIM2, PRKAB2, PRKCE, PRKCH, PROCR, PRORP, PRR11, PRR15L, PSD3, PUSL1, RAB27A, RAD51, RAD52, RAD54L, RALGDS, RAP2B, RASAL1, RASAL2, RBBP4, RBM3, RBMX, RDH10, RFC4, RGS6, RHCG, RIBC2, RIC1, RIOK3, RIPK4, RNF113A, RNF141, RNF5, RNLS, ROBO1, ROPN1L, RPA2, RPGRIP1, RPRM, RPS27L, RRAD, RRAGC, RSPH1, RSU1, RTKN2, RTL5, RUSC2, SCFD2, SCYL3, SDC1, SDCBP2, SEC14L2, SERGEF, SERINC3, SERPINF1, SF3B3, SGO1, SH2D4A, SHMT1, SIL1, SLC12A4, SLC25A13, SLC25A37, SLC31A2, SLC41A1, SLC44A1, SLC6A8, SLC7A1, SLC7A6OS, SMARCA2, SMTNL2, SND1, SNN, SNX24, SOCS7, SPAAR, SPECC1L, SPMIP5, SPTLC1, SRGAP1, SRGAP2, SSBP2, STMN1, STX6, SULF1, SULT2B1, TADA2A, TBC1D1, TBC1D22A, TBL1X, TCFL5, TDP1, TEAD4, TEP1, TERF2IP, TGM1, TICRR, TJP2, TK1, TLCD1, TM7SF2, TM9SF1, TMC5, TMED4, TMEM117, TMEM130, TMEM150A, TMEM97, TMPRSS4, TMT1A, TMTC2, TMTC4, TNFRSF10B, TNNC2, TOB2, TOR1A, TP53I3, TPD52L1, TPK1, TRAPPC9, TREML1, TRIO, TRMT5, TTC39A, TUSC2, TUSC3, TYW1, UBE2D2, UBE2E2, UBE2T, ULBP2, UNC5B, USP13, UVRAG, VAMP5, VOPP1, VWA5A, VWCE, WDR4, WDR76, WDR91, WHAMM, WNT4, WWOX, XG, XPC, XPO5, YBX3, ZBTB34, ZBTB43, ZBTB5, ZCCHC7, ZDHHC7, ZFAND5, ZFAT, ZFP2, ZFYVE9, ZKSCAN2, ZNF114, ZNF250, ZNF256, ZNF324, ZNF425, ZNF480, ZNF543, ZNF587, ZNF646, ZNF773, ZNF8, ZNF830, ZSCAN29

Column: Table_1.XLSX-Top_24hr_vs_Control_24hr_FDR_LT-GeneSymbol
Caption: Enrichment analysis of the 2,197 genes (2,604 transcripts, **Supplementary Table 1**)  Excel spreadsheet containing the TPT 24 h treatment differentially expressed genes  Click here for additional data file
Genes (2003): AARS1, AATF, ABCA5, ABCC2, ABCC3, ABHD11, ABHD17C, ABHD3, ABHD4, ABLIM1, ABLIM2, ABTB3, ACACA, ACACB, ACBD3, ACBD6, ACHE, ACOT4, ACOT7, ACOX3, ACSM3, ACSS1, ACSS3, ACTA2, ACTL8, ACTR3C, ADAM22, ADAMTS19, ADCK1, ADCY1, ADCY5, ADCY9, ADD3, ADGRA3, ADGRV1, ADIRF, ADISSP, ADK, ADM, ADORA1, ADPRM, ADSL, AFAP1, AFG1L, AFG2A, AGAP1, AGAP2, AGPAT3, AHNAK2, AHR, AIF1L, AIG1, AKAP12, AKAP13, AKR1B1, AKR1B10, ALDH1A3, ALDH2, ALDH3A1, ALDOC, ALG11, ALG14, ALOX12B, ALOX5, ALPK1, ALS2CL, AMBRA1, AMT, AMZ1, ANAPC15, ANK1, ANKAR, ANKRA2, ANKRD28, ANKRD37, ANKRD42, ANKRD44, ANKS6, ANO10, ANO9, ANTXR1, ANXA1, ANXA2R, ANXA6, AOC3, AOPEP, AP2B1, AP3B1, AP3B2, APBA2, APBB2, APBB3, APOBEC3B, APOBEC3H, APOL2, APP, AQP3, AR, ARB2A, ARC, ARG2, ARHGAP10, ARHGAP19, ARHGAP22, ARHGAP35, ARHGAP39, ARHGAP4, ARHGAP44, ARHGEF10, ARHGEF10L, ARHGEF15, ARHGEF19, ARHGEF26, ARHGEF28, ARHGEF39, ARHGEF9, ARID1B, ARID4A, ARL6IP6, ARL8A, ARLN, ARMC9, ARMCX1, ARMH3, ARNT2, ARRDC3, ARSA, ARSB, ARVCF, ASAP1, ASB13, ASCC3, ASF1B, ASRGL1, ASS1, ASTN2, ATF3, ATF6, ATF7IP, ATG10, ATG2B, ATG7, ATOSA, ATP11A, ATP2C2, ATP6AP2, ATP6V0A4, ATP6V1C2, ATP6V1D, ATP8A2, ATP8B1, ATP9B, ATRN, ATXN10, ATXN2, ATXN3, ATXN7L1, AURKB, AUTS2, AVEN, AXL, B2M, B3GNT8, BABAM2, BAGE, BAIAP3, BAK1, BARD1, BBS1, BBS9, BCAS2, BCAS3, BCKDHB, BCL10, BCL2, BCLAF3, BCR, BDH1, BEND3, BEX2, BHLHE40, BIRC5, BLCAP, BLM, BLNK, BLOC1S2, BMAL2, BMF, BMP1, BMP5, BNIP2, BOD1L1, BORCS7, BRAF, BRI3BP, BRINP3, BRWD1, BSPRY, BTBD10, BTBD9, BTG1, BTG2, BTN2A1, BTN3A2, BTRC, BUB1, BUB1B, C12orf75, C12orf76, C18orf21, C18orf32, C19orf18, C1QTNF12, C1orf226, C1orf54, C2, C2CD4C, C4B, C5orf15, C5orf24, C8G, CA12, CA2, CA4, CAB39L, CABLES1, CABYR, CAD, CALML5, CALML6, CAMK1D, CAMK2D, CAMTA1, CAP2, CAPN15, CAPN2, CAPN9, CAPRIN2, CAPZB, CARD6, CARHSP1, CARS2, CASK, CASP3, CASP4, CASP5, CBX5, CCAR1, CCDC149, CCDC186, CCDC43, CCDC85C, CCDC90B, CCDC91, CCDC9B, CCL25, CCL26, CCN1, CCNA2, CCNB1, CCNB2, CCNF, CCNG1, CCNL1, CCNO, CCNY, CCR7, CCS, CD163L1, CD68, CD83, CD9, CD99L2, CDC20, CDC25A, CDC25C, CDC37L1, CDC42BPG, CDC42EP2, CDC42EP3, CDC45, CDC50A, CDC6, CDCA2, CDCA3, CDCA4, CDCA5, CDCA7, CDCA7L, CDCA8, CDH11, CDH16, CDH18, CDIN1, CDK4, CDK5RAP2, CDKN1A, CDKN2AIP, CDKN2C, CDKN3, CDT1, CDYL, CEACAM1, CELF3, CELSR3, CEMIP, CEMIP2, CENATAC, CENPA, CENPH, CENPI, CENPM, CENPO, CENPP, CENPU, CEP128, CEP170B, CEP95, CERK, CERS4, CERS6, CES2, CFAP144, CFAP45, CFP, CGA, CGN, CHAF1A, CHAF1B, CHCHD3, CHCHD6, CHCHD7, CHDH, CHEK1, CHN1, CHPT1, CHST11, CIRSR, CIT, CITED4, CKS1B, CLASP1, CLBA1, CLCF1, CLCN5, CLDN3, CLEC16A, CLIC3, CLK1, CLK4, CLMB, CLMN, CLYBL, CMSS1, CMTM3, CMTM4, CNOT9, COA1, COBL, COCH, COG5, COL11A2, COL23A1, COL4A5, COL6A2, COL7A1, COMMD1, COMMD10, COP1, COPG2, COQ10A, COQ8A, COX10, CPE, CPEB4, CPLANE1, CPNE4, CPPED1, CRACD, CRACDL, CRACR2A, CRADD, CREBRF, CREG2, CRISPLD2, CSRNP2, CSRP2, CSTPP1, CTBP2, CTDSPL, CTH, CTIF, CTNNA1, CTNNBL1, CTNND2, CTPS2, CTSC, CTSL, CUL9, CUX1, CXCL12, CYB5A, CYB5R1, CYP2S1, DACH1, DAPK2, DARS2, DAZAP1, DBF4B, DBNDD2, DBP, DCAF5, DCAF6, DCDC2, DCP1B, DDAH1, DDB2, DDX39A, DEFB1, DENND1A, DENND2B, DENND2C, DENND5B, DEPDC1B, DEPDC7, DEPTOR, DET1, DGAT1, DGKA, DHCR24, DHDH, DHFR, DHRS3, DHRSX, DHTKD1, DHX58, DIAPH3, DIP2C, DIPK1B, DIS3, DLC1, DLG3, DLGAP5, DNAAF9, DNAJB2, DNAJB9, DNAJC1, DNAJC15, DNAJC25, DNASE1L2, DNM1, DNMT1, DNMT3B, DNTTIP2, DOCK1, DOCK8, DOK1, DOP1B, DORIP1, DPH6, DPYSL2, DPYSL4, DPYSL5, DRAXIN, DRC8, DSCAM, DSE, DTD1, DTL, DTNA, DTNB, DTX3, DTYMK, DUSP1, DUSP14, DUSP18, DUSP2, DUSP4, DUSP5, DUSP6, DUSP9, DUT, DYM, DYNLRB2, DYRK1A, DYRK3, E2F1, E2F2, E2F7, E2F8, EAF1, ECM1, EDA, EEFSEC, EFHC1, EFNA5, EFNB1, EGR3, EHMT1, EI24, EID1, EIF2AK4, EIF2B3, EIF4A2, EIF4EBP1, EIF4G3, EIF5, EIPR1, ELAPOR2, ELL2, ELOVL5, ELP4, EML1, EMP2, EMX1, ENAH, ENGASE, ENOX2, EOMES, EPAS1, EPB41L1, EPB41L2, EPHA2, EPHB2, EPHB3, EPHB6, EPHX1, EPPK1, EPS15L1, EPS8L2, ERBB4, ERC1, ERCC5, ERGIC1, ERI3, ERMARD, ERO1B, ESPL1, ESR1, ETFRF1, ETS2, ETV6, EVA1B, EVL, EXO1, EXO5, EXOC1, EXOC3, EXOC4, EXOC6, EXOC6B, EXT1, EYA2, EZH2, F2RL1, FAAH2, FABP5, FAF1, FAM120A, FAM161B, FAM178B, FAM209A, FAM25A, FAM43A, FAM53B, FAM8A1, FAM90A1, FAM91A1, FANCA, FANCC, FANCD2, FANCI, FAR2, FARP1, FARS2, FARSB, FAS, FAXDC2, FBP1, FBXL20, FBXO17, FBXO27, FBXO32, FBXO36, FBXO4, FBXO5, FBXW7, FCGBP, FCHSD2, FDXR, FEM1B, FEN1, FEZ1, FGF12, FGF18, FGFR1, FGFR2, FGGY, FHDC1, FIG4, FIRRM, FKBP1B, FKBP5, FLNA, FLNB, FLT3LG, FLT4, FLYWCH1, FOCAD, FOSL1, FOXM1, FOXN3, FPGS, FRAS1, FRMD4A, FRMD5, FRMD8, FSCN1, FSTL3, FTCD, FTL, FTO, FUT8, FXYD3, FXYD6, FYRD1, FZR1, GAB2, GABRD, GAD1, GADD45A, GADD45G, GALK2, GALNT12, GALNT14, GALNT16, GALNT18, GALNT2, GAMT, GAN, GART, GAS2L3, GATA3, GATB, GATM, GBX2, GCAT, GCC2, GCHFR, GCNA, GDF15, GFM1, GFRA1, GINS2, GJB2, GK, GLDN, GLG1, GLI3, GLIPR2, GLOD5, GLS, GLS2, GM2A, GMDS, GMFG, GMIP, GMPR, GMPS, GNAZ, GNB1, GNB1L, GNB4, GNG7, GNGT1, GNMT, GNRH1, GOLGA6L9, GOLGB1, GP1BB, GPATCH11, GPATCH2L, GPC1, GPCPD1, GPER1, GPHN, GPR137C, GPR160, GPR19, GPR68, GPR87, GPRC5A, GPRC5B, GPX1, GPX3, GPX8, GRB10, GREB1, GRHL2, GRHL3, GRIN2C, GSG1L, GSK3B, GSR, GTF2B, GTF2IRD2, GTSE1, GXYLT1, H1-10, H1-2, H1-5, H2AC19, H2AC21, H2AC7, H2AC8, H2BC5, H3C8, H4C11, H4C12, H4C13, H4C2, H4C3, H4C4, H4C5, HACD3, HAS3, HASPIN, HAUS3, HAUS4, HAUS7, HBEGF, HCAR1, HCST, HDAC4, HELQ, HERC6, HES2, HES6, HEXIM1, HGS, HIC2, HIP1, HIRA, HJURP, HLA-DRB1, HLA-DRB4, HLA-DRB5, HLCS, HMGB2, HMGB3, HMGCLL1, HMGN2, HMOX1, HNRNPA0, HNRNPA1, HNRNPA1L2, HNRNPA3, HNRNPD, HOMER2, HOMER3, HOXA5, HOXB6, HOXC13, HPDL, HPRT1, HS6ST2, HSD17B7, HSH2D, HSPA2, HSPA6, HTT, HUWE1, ICA1, ICOSLG, IDUA, IER5, IFFO2, IFIT2, IFNGR1, IFNLR1, IFT122, IGF1R, IGF2, IGFALS, IGFBP5, IGFLR1, IGSF3, IKBIP, IL17RB, IL18, IL27RA, IL4I1, IL6R, IMMP1L, IMMP2L, IMPA2, IMPDH1, INCENP, INKA2, INPP1, INPP4B, INPP5A, INPP5D, INSIG1, INSYN1, INTS9, INVS, IP6K2, IQCN, IRF1, IRS1, ISCU, ISG20, ISOC1, ISYNA1, ITFG1, ITGA2B, ITGA3, ITGB3BP, ITPK1, ITPKA, ITPR1, ITSN1, IZUMO4, JADE1, JAG1, JAKMIP1, JARID2, JCAD, JDP2, JMJD7-PLA2G4B, KALRN, KANK1, KANK3, KATNIP, KAZALD1, KBTBD8, KCNB1, KCNIP3, KCNJ8, KCNMB4, KCNS3, KCTD11, KCTD15, KCTD20, KDM4C, KDM7A, KHK, KIAA0319L, KIAA0513, KIAA0930, KIAA1143, KIAA1586, KIAA1958, KIF13A, KIF13B, KIF16B, KIF20A, KIF23, KIF2C, KIF3A, KIF4A, KIFC1, KIFC3, KLF4, KLF6, KLF8, KLHDC9, KLHL13, KLHL21, KLHL23, KLHL24, KLRG2, KMT2A, KNSTRN, KREMEN2, KRT17, KRT24, KRT32, KYAT1, L2HGDH, LAMA3, LAMC2, LAMP3, LAMTOR3, LARGE1, LARP4, LARP4B, LARP6, LARS2, LAS1L, LAT, LAT2, LCA5L, LCE1F, LCE2A, LCE3B, LEF1, LGALS1, LGALS7, LGALS7B, LGMN, LHPP, LHX4, LIF, LIMK2, LIN52, LIN7A, LIPT1, LLGL2, LMBR1, LMBR1L, LMNB1, LMNB2, LMO1, LMOD1, LNPEP, LOXL3, LPP, LRATD1, LRATD2, LRBA, LRG1, LRIG1, LRIG3, LRP1, LRP10, LRP5, LRRC1, LRRC20, LRRC45, LRRC56, LRRC73, LRRC75A, LRTOMT, LSMEM1, LSR, LSS, LTB4R, LTBP1, LY6D, LYG1, LYPD6, LYRM4, LYRM9, LYSMD3, LYSMD4, MAFG, MAGEH1, MAGI1, MAGI3, MAMDC4, MAMLD1, MAN1A1, MAN2B1, MANSC1, MAOB, MAP1LC3B, MAP2K5, MAP2K6, MAP3K10, MAP3K12, MAP3K20, MAP3K4, MAP4, MAP9, MAPKAP1, MAPKBP1, MAPT, MARVELD1, MAST2, MAST4, MASTL, MAT1A, MATK, MATN2, MAZ, MBD5, MBOAT1, MBOAT2, MBP, MCCC1, MCF2L, MCL1, MCM10, MCM2, MCM3, MCM4, MCM5, MCM6, MCM7, MCOLN1, MCOLN2, MCPH1, MCU, MCUB, MDM2, ME1, MED13L, MED27, MEIS1, MEIS2, MELK, MEMO1, METTL25, MFGE8, MFHAS1, MGMT, MGST3, MIA3, MIB2, MICAL1, MICALL1, MICU1, MID1, MIMS2, MIPEP, MKI67, MKNK2, MLF1, MLF2, MLXIPL, MMACHC, MMP11, MNAT1, MND1, MOB1B, MOB3C, MOCOS, MORC3, MORN4, MOSPD1, MPDZ, MPP7, MPZL2, MRI1, MRNIP, MROH6, MRPL48, MRPS27, MRTFA, MRTFB, MSH3, MSI2, MSRA, MST1, MSX1, MTA3, MTERF1, MTFR2, MTHFD1, MTHFD1L, MTSS1, MUC1, MUSTN1, MVP, MXD3, MYB, MYBL2, MYBPH, MYC, MYLIP, MYO10, MYO19, MYO1D, MYO5B, NABP1, NACC2, NAIP, NAPSA, NARS2, NASP, NBAS, NBEA, NCAPD2, NCAPD3, NCAPG2, NCAPH, NCKAP5, NCOA1, NDC1, NDC80, NDRG3, NDRG4, NDUFA5, NDUFA9, NDUFAF2, NEBL, NECTIN4, NEDD4L, NEIL3, NEK6, NEO1, NEU1, NEURL1, NF1, NFATC1, NFIA, NFIB, NFKBIZ, NFS1, NGFR, NHEJ1, NINJ1, NKTR, NKX3-1, NLK, NMB, NME7, NMU, NOL8, NOS1AP, NOTCH1, NPAS2, NPL, NPPC, NPR3, NPTXR, NR2F1, NR2F2, NR4A1, NR4A2, NR4A3, NRCAM, NREP, NRG2, NRGN, NRM, NRTN, NSD2, NSMCE1, NSMCE2, NTAQ1, NTF4, NTN1, NTSR1, NUBPL, NUDCD3, NUDT1, NUMB, NUP155, NUP205, NUP210, NUP210L, NUP85, NUP88, NUP93, NUP98, NUPR1, NUSAP1, NXT1, OAS3, ODR4, OFD1, OGG1, OLA1, OLFM1, OPHN1, OPLAH, OR11A1, OR7E24, ORAI3, ORC1, ORMDL2, OSBPL10, OSBPL6, OSCAR, OSCP1, OSGIN1, OSTM1, OTULINL, OVGP1, OVOL2, OXCT1, OXNAD1, OXR1, P2RX4, P4HA2, PACSIN1, PAK1, PALM2AKAP2, PALM3, PAM, PAPLN, PAQR4, PARD3, PARN, PARVB, PASK, PATJ, PAXX, PBDC1, PBLD, PBX1, PBX3, PC, PCBP2, PCBP4, PCCA, PCDH1, PCDH10, PCDH19, PCLAF, PCOLCE2, PCP4, PCSK6, PDE10A, PDE3B, PDE4A, PDK3, PDLIM3, PDLIM5, PDSS2, PDZK1, PDZRN3, PEAK1, PECR, PERP, PEX39, PFAS, PFKP, PGAP6, PGCKA1, PGF, PGM1, PGM2L1, PGR, PHAX, PHF19, PHF21A, PHGDH, PHKA2, PHKB, PHLDA1, PHLDA3, PHLDB3, PHOSPHO2-KLHL23, PHPT1, PHYH, PI4K2A, PIDD1, PIERCE1, PIF1, PIGA, PIGU, PIM2, PIMREG, PIP4K2A, PIR, PITHD1, PITPNC1, PITPNM1, PITX1, PKIA, PKIG, PKMYT1, PKN1, PKP4, PLA2G4C, PLAAT3, PLAAT5, PLBD1, PLCB1, PLD6, PLEKHA1, PLEKHA6, PLEKHA7, PLEKHO2, PLIN2, PLK1, PLK2, PLK3, PLK5, PLP2, PLPP5, PLPPR3, PLXDC2, PLXNB2, PMAIP1, PMEPA1, PML, PMP22, PNN, PNPLA3, PNPLA8, PNPO, PNRC1, POC1A, PODNL1, POFUT2, POFUT3, POGLUT1, POLA1, POLA2, POLD1, POLD2, POLE, POLE2, POLH, POLI, POLQ, POMZP3, PORCN, PPA2, PPARGC1B, PPFIBP2, PPM1D, PPM1E, PPM1H, PPM1K, PPP1R12B, PPP1R14B, PPP1R15A, PPP1R9A, PPP2R2C, PPP2R5B, PPP3CA, PPP5C, PPY, PRC1, PRDM12, PRDM16, PRELID2, PREP, PRICKLE2, PRIM1, PRIM2, PRKAA1, PRKAB1, PRKAB2, PRKAR1A, PRKAR1B, PRKCA, PRKCE, PRKCH, PRKDC, PRLR, PRMT9, PRNP, PROCR, PRODH, PROM2, PRORP, PRP4K, PRPF39, PRPH, PRR11, PRR15L, PRR4, PRR5-ARHGAP8, PRRG4, PRTFDC1, PSD3, PSIP1, PSMC3IP, PSRC1, PTAFR, PTGES, PTHLH, PTK2, PTP4A1, PTPN9, PTPRG, PTPRH, PTPRK, PUDP, PYCR1, QTMAN, R3HDM1, RAB11FIP2, RAB15, RAB33A, RAB6B, RABGAP1, RABGAP1L, RABGGTA, RACGAP1, RAD51, RAD51B, RAD54L, RALGAPA2, RALGDS, RALGPS1, RALY, RANBP17, RANBP2, RAP1GDS1, RAP2B, RAPGEF1, RASAL1, RASAL2, RASD1, RASIP1, RBAK-RBAKDN, RBBP6, RBBP8NL, RBFOX2, RBL1, RBM3, RBM34, RBM4, RBM41, RBM47, RBM8A, RBMX, RBPMS, RDH10, RDM1, RECQL4, RELB, RELT, REPS2, RERG, RERGL, RETREG1, RETSAT, RFC2, RFC4, RFC5, RFK, RFLNB, RFWD3, RGMA, RGPD2, RGPD5, RGS12, RGS16, RGS3, RGS6, RHBDD1, RHBDF2, RHBDL3, RHCG, RHO, RHOD, RIBC2, RIC1, RIGI, RIIAD1, RIMS2, RIN1, RIOK3, RMI2, RMND1, RMP64, RNASEH2A, RNASEL, RND3, RNF103, RNF130, RNF150, RNF157, RNF19B, RNF216, RNF6, RNLS, RO60, ROBO1, ROPN1L, ROR2, RPGRIP1, RPRM, RPS27L, RPTOR, RRAD, RRAGB, RRM2, RRM2B, RSPH14, RSRC1, RSRP1, RSU1, RTKN2, RTL5, RTN3, RTN4IP1, RUMY4, RUNDC3A, RUNDC3B, RUVBL1, RXRA, S100P, S1PR3, S1PR4, S1PR5, SAMD11, SAP30, SAPCD2, SAT1, SAT2, SBDS, SBF2, SCARB1, SCFD2, SDC1, SDCBP, SDCBP2, SDK1, SEC14L2, SEC31B, SECTM1, SEL1L3, SEMA3B, SERGEF, SERHL2, SERINC1, SERINC2, SERPINB6, SERPINB8, SERPINF1, SERTAD1, SERTAD4, SESN1, SESN2, SESN3, SETBP1, SF3B3, SFI1, SFN, SFTPD, SFXN2, SFXN3, SGCB, SGCG, SGO1, SH2D4A, SH3BGRL, SH3KBP1, SH3RF1, SHANK2, SHC1, SHC4, SHCBP1, SHISA9, SHMT1, SHROOM2, SIAH2, SIDT1, SIDT2, SIK3, SIL1, SIN3A, SIPA1, SIPA1L1, SIPA1L2, SIPA1L3, SIRT1, SIVA1, SKA1, SKA3, SKAP2, SKIDA1, SKIL, SKP2, SLC12A4, SLC16A3, SLC22A23, SLC24A3, SLC25A10, SLC25A13, SLC25A23, SLC25A26, SLC25A43, SLC26A11, SLC27A2, SLC27A5, SLC27A6, SLC2A9, SLC30A1, SLC31A2, SLC35D4, SLC35G5, SLC38A7, SLC39A11, SLC41A1, SLC44A1, SLC44A3, SLC48A1, SLC4A11, SLC52A3, SLC5A3, SLC60A2, SLC6A8, SLC7A1, SLCO3A1, SLIT2, SLK, SLU7, SLX4IP, SMAD3, SMAD5, SMAD6, SMAP1, SMARCA2, SMARCC1, SMARCE1, SMG6, SMIM29, SMIM3, SMN1, SMOC2, SMOX, SMPD3, SMTNL2, SMYD2, SMYD3, SNAI1, SNAPC2, SND1, SNN, SNRNP48, SNRPA, SNX24, SNX25, SNX29, SNX5, SOBP, SOCS1, SORD, SORL1, SORT1, SOX2, SPA17, SPAG5, SPATA17, SPATA18, SPATA9, SPATS2L, SPC25, SPECC1, SPECC1L, SPIDR, SPIN3, SPIRE1, SPMIP5, SPON2, SPTBN1, SRGAP1, SRGAP2, SRPK2, SRR, SSBP2, SSBP3, SSH1, ST7, STARD13, STAU2, STEAP3, STIL, STIM1, STING1, STK17A, STK32C, STK36, STK39, STK4, STMN1, STOM, STRBP, STX1A, STX8, STXBP1, STXBP3, STXBP6, SULF1, SULT2B1, SUSD3, SUSD4, SUSD6, SVIL, SYCE3, SYF2, SYNC, SYNE1, SYT1, SYT12, SYT15, SYTL1, SYTL4, SYTL5, TACC3, TAF13, TAF1D, TAF3, TAF9, TAF9B, TAFA5, TAMALIN, TANC2, TANGO6, TAOK3, TAP1, TASP1, TAX1BP3, TBC1D1, TBC1D22A, TBC1D4, TBC1D5, TBCD, TBCEL, TBL1X, TBL1Y, TCAF2, TCF12, TCF15, TCF19, TDP1, TEAD2, TEAD4, TEDC2, TEKT5, TENT5A, TENT5C, TEP1, TEPSIN, TERF2IP, TERT, TESC, TESMIN, TEX14, TEX19, TFDP2, TGFBI, TGIF2, TGM1, THADA, THRB, THSD1, THSD4, THUMPD1, THUMPD2, TICRR, TIGAR, TIMELESS, TIPE1, TK1, TLN2, TM7SF2, TMA7, TMC5, TMCC1, TMCO4, TMED4, TMEM116, TMEM117, TMEM128, TMEM130, TMEM131L, TMEM134, TMEM150A, TMEM164, TMEM201, TMEM40, TMEM68, TMEM9B, TMLHE, TMOD1, TMOD4, TMPO, TMPRSS4, TMSB15A, TMSB15B, TMT1A, TMTC2, TMTC4, TNFAIP1, TNFRSF10A, TNFRSF10B, TNFRSF10C, TNNC2, TNNI2, TNNT2, TNS3, TNXB, TOM1L1, TOP6BL, TOPORS, TP53I3, TP53INP1, TP53INP2, TPD52L1, TPGS2, TPK1, TPM2, TPMT, TPX2, TRAF4, TRAIP, TRAP1, TRAPPC6B, TRAPPC9, TREML1, TRERF1, TRIAP1, TRIB1, TRIM13, TRIM14, TRIM21, TRIM29, TRIM44, TRIM7, TRIM74, TRIM8, TRIO, TRIP13, TRIP6, TRMU, TROAP, TRPV2, TRRAP, TSPAN15, TSPAN5, TSPAN9, TSPYL2, TTC14, TTC27, TTC39A, TTC7B, TTI1, TTLL5, TTYH3, TUBA1A, TUBB, TUG1, TULP4, TUSC2, TYW1, UBAC2, UBE2E1, UBE2E2, UBE3C, UBE3D, UBE4B, UBXN4, UCK2, UCN, UHRF1, ULBP2, UNC13B, UNC5A, UNC5B, UNC5C, USF3, USP13, USP40, USP54, UST, UTP23, UTP3, UVRAG, VAMP5, VASH1, VASN, VAV2, VAV3, VCPKMT, VGLL4, VLDLR, VMP1, VOPP1, VPS13B, VPS26B, VPS4B, VPS53, VPS8, VRK1, VTI1A, VWA5A, VWA8, VWCE, WARS2, WASF3, WDFY2, WDFY3, WDPCP, WDR20, WDR4, WDR47, WDR62, WDR7, WDR70, WDR76, WDR81, WEE1, WFDC2, WHAMM, WLS, WNK1, WNT2B, WNT4, WRAP73, WWC1, WWOX, WWP2, XBP1, XG, XKR6, XPC, XPO7, XPOT, XRCC5, XTBD1, XXYLT1, YBX2, YIPF4, YIPF5, YPEL3, YPEL5, YY1, ZBTB14, ZBTB2, ZBTB21, ZBTB38, ZBTB43, ZBTB6, ZC3H12A, ZCCHC7, ZDHHC14, ZDHHC2, ZDHHC7, ZFAND3, ZFAT, ZFP2, ZFP64, ZFTRAF1, ZFYVE1, ZFYVE9, ZHX2, ZHX3, ZKSCAN1, ZMAT3, ZMAT4, ZMYND8, ZNF10, ZNF101, ZNF114, ZNF136, ZNF14, ZNF195, ZNF197, ZNF222, ZNF224, ZNF226, ZNF234, ZNF24, ZNF251, ZNF268, ZNF28, ZNF281, ZNF286A, ZNF30, ZNF320, ZNF337, ZNF350, ZNF362, ZNF37A, ZNF383, ZNF385A, ZNF395, ZNF397, ZNF404, ZNF425, ZNF432, ZNF438, ZNF440, ZNF442, ZNF446, ZNF461, ZNF488, ZNF503, ZNF516, ZNF559, ZNF561, ZNF563, ZNF564, ZNF585B, ZNF596, ZNF600, ZNF609, ZNF614, ZNF615, ZNF618, ZNF654, ZNF658, ZNF682, ZNF695, ZNF707, ZNF721, ZNF750, ZNF761, ZNF765, ZNF79, ZNF808, ZNF813, ZNF845, ZNF862, ZNF879, ZNRF1, ZNRF2, ZNRF3, ZRANB1, ZSWIM5, ZWINT
